Source: Rummagene, which extracts columns of genes from supplementary tables. Genes are given as human symbols even where the study used another organism, and not in the table's order.

Genes (25): S100A9 MMP7 IFI6 TPM2 AZGP1 HLA-DPB1 IGFBP4 COL3A1 URI1 S100A7 MYLK OLFM4 A2M BGN CHI3L1 SLPI COL1A2 SERPINA3 HLA-DPA1 IFI27 CASP14 COL1A1 ACTA2 CRISPLD1 KRT14
Column: fonc-15-1638758.nxml-Table_1-Gene

Genes (9): CSF1R SLPI C4B AZGP1 FDCSP RPL22 IFI27 PABPC1 SUPT7L
Column: fonc-15-1638758.nxml-Table_2-Gene

Paper: PMC12399621
